Paper: PMC10036921
Gene lists read by software from the paper's tables and supplementary files (Rummagene). Names were converted to human gene symbols, whatever the organism studied; row order is not kept.

Column: Table_1.xlsx-Sheet1-AQP4_vs_HC
Caption: The proportion of immune cells in the three groups showed individual differences (**Supplementary Table 1**)  Click here for additional data file
Genes (837): DCUN1D2, ARPP21, AICDA, CNTNAP3, TCAF2, C1QB, GPR15, TMEM260, PEG10, SEMA4D, CMTM1, SEC22C, PHKA2, IL1R2, SLC36A1, MSL1, ARHGEF11, KMT2D, MARCO, TRIM40, CD163L1, DOCK5, CYP20A1, WDR48, GATD3, ARHGEF17, PPP1R10, TET3, SLC5A9, PSMC3, MBD6, ZNF281, ADAMTSL4, MIDN, SH3GLB1, CD55, C10orf105, FHL3, XPO6, ZDHHC1, PSG4, ZNF273, RAB5B, POLR2A, CLIP1, KREMEN1, CASTOR2, MMS22L, AMOTL1, ODAD4, NLGN3, SAXO5, POR, PDGFRB, SPAST, CKLF-CMTM1, KLHL15, CRACR2B, MXD3, CCDC24, ERBB2, KRT72, MAPK14, SLC9D1, CHCHD10, TRIM25, TMEM88, S100A9, HDAC4, AQP9, PGLYRP1, ARHGAP6, KRT79, PLK3, PPDPF, EIF3F, CXCL3, SLC36A4, B3GNT5, NFKBIZ, ADAMTS2, FBP1, RNASE6, ST3GAL2, ROPN1L, F5, IL15RA, WFIKKN1, TUBB2B, RGS14, RAB6B, CDH4, FLOT1, GRAMD1A, EIF2B3, PRF1, MGAT3, TLR5, AFG2B, ASPH, LSMEM2, GNG10, ZNF608, C1orf198, RREB1, UPP1, ALOX15B, MGAM2, HRH2, TUFT1, CTSH, LSMEM1, APC, RSF1, GALNT14, COL17A1, LRFN2, CEACAM8, ABCA2, RTN4, EML6, ZNF746, KBTBD7, GJA3, SELP, RPP40, NDUFB5, INSC, NEDD9, SLF1, PHF21A, HERC3, KDM6B, MRPL2, DHRS12, ESAM, TMEM65, ITGB5, LZTFL1, LOC102724971, GNGT2, CSRNP1, CD40, TOPBP1, RAB3D, MLC1, MCTP1, MAST4, CD8B2, PLVAP, PTGS2, CRAT, TSKS, IL4R, ELF2, CTSE, GTF2H2C, ALPK1, RAB43, SPON2, AKR1E2, COL5A1, S100A12, WARS1, DEFA3, IRAK3, SRGAP1, CCDC71L, NR4A2, DPPA4, RAG1, GMFB, ACSL4, SPATA2L, XRCC6, MINDY2, ARMC12, SAMSN1, GAB2, HMGB3, EGF, TIMM9, OLR1, BIN1, CDKL5, DPYSL3, RASGEF1A, SCN5A, MMP9, FAM209A, TLE1, MYLK, RPL38, KIF1B, MAP4K4, KLHL8, ZNF91, PTGFR, AGO4, CXCL2, TMEM216, ABO, TESK2, NPAS1, FAM124B, ODC1, SOCS3, IL15, LTB4R, SLC12A6, CCDC92, ADD2, C4orf50, BATF3, FNIP1, INSL3, DENND6B, NSUN7, RPS4Y1, REPS2, PRMT5, PVALB, FBXL13, PCNX1, CDC42SE1, PRDM1, EP300, SLCO4C1, SIRPA, C19orf84, DERL3, ALOX5AP, WDFY3, EVI2B, COL4A1, NCF4, CLEC10A, YBX3, DSE, RPL35A, CD1D, VPS35, LYSET, EPB42, CSGALNACT2, RPGR, IGF1R, DSTYK, PF4V1, FZD7, CEP350, QTGAL, ETS2, ANKS1A, SEC14L3, KIAA0825, HDAC6, ANP32B, CAMTA2, TACSTD2, TRIP6, TLR8, TMEM45A, EEF2, RGL4, PRDX6, GLDN, CTSW, PLXNA2, HNRNPA1L3, UGCG, CDKL1, PRICKLE1, CACHD1, LZTS1, ACSS3, TSC22D1, MMP8, TMC4, SRRM2, PUS7, TLE2, ZBTB16, PLEKHO1, NACC2, PHLDA3, BCKDHA, ZNF564, PPP4R2, GTPBP3, FOS, VNN1, CYSTM1, DGKD, CSNK2B, FLT3, PGS1, MDH2, ADM, NAMPT, AP3B2, KLHL2, ARHGEF40, ULK1, CNOT3, TCN1, IL1R1, TMEM272, RIPOR2, NOB1, CX3CR1, FCGR2A, CPEB4, CLEC18A, HYCC2, FRMD3, RABGEF1, SLC37A3, TGIF1, TLE3, SORT1, ASAP1, ABCG2, LRRC27, ABCA13, MOSPD2, ADAM19, CXCL1, RPL3L, SLIT1, BEX3, ZNF135, CNIH1, SEC61A2, ARL10, GADD45A, CTSG, COMP, SPTBN4, MOK, CEP85L, SLC25A5, RNF207, FLOT2, STXBP3, WDR47, GYG1, IL1RAP, SBNO2, TMEM185A, DNAH17, MZB1, HSD17B14, MCTP2, ADAM12, TDP2, CACNA2D2, TFF3, CIROZ, CLNS1A, PROK2, KDM7A, MEF2B, BAZ2B, NPC2, SLC16A5, FKBP9, PCGF3, CASP5, ZDHHC23, ATXN1, TBK1, PRTN3, CYP19A1, MMP23B, USP53, GPR141, TPR, SSH2, CFAP58, RAPGEF2, STRADB, PLXNC1, ZSWIM8, CSNK1G3, SEMA3G, C3orf80, JADE3, IFT56, FSTL3, ZC3HAV1L, MRI1, EBLN2, LIPN, RBPMS2, PRR19, DRC1, WDR46, DUSP1, SPTB, CECR2, HEBP1, FHIP1B, TG, C1QTNF6, AGFG1, PLAAT4, NBEAL2, STAT3, COL1A2, AOC2, RBM47, CA4, ECT2, IMPDH2, SCRN3, ALDH1A2, SLC35D2, FOSL2, TREM2, ARHGAP23, PAM16, C3, DHRS13, GPR146, RLIM, SNCA, TMEM71, TBC1D14, PABPC3, PXK, CYGB, SLC60A1, C17orf58, CAMKK2, NOPCHAP1, TYK2, FKBP5, CEACAM4, IFNGR1, KIAA0753, NDUFV3, DPYSL4, SLC7A7, GPNMB, ITPRID2, EIF1, IL18RAP, UBE2J1, EEF2KMT, HDX, PLAAT1, TLR2, IRS2, B4GALT5, DENND3, DEFA4, MXD1, C12orf75, ZZEF1, UBB, SLC22A1, ABHD17C, BICRAL, CEP135, H2AC8, ALPL, CILP, TAB3, CACNA1E, DPYSL2, TMEM51, CNTNAP3C, ZBED8L, C3orf22, TAX1BP3, RAD23A, S100P, FCAR, SLC25A44, TMSB10, LGALSL, NFE2L2, RRP36, OLFM4, SVEP1, TPCN2, RNF146, PCDH1, MCEMP1, SEMA6B, DISC1, UBTD1, SLC22A4, SRPK1, CEP19, CDC25C, KDM6A, SLPI, IDI1, ALOX5, APMAP, UACA, RBPJ, MYLIP, RGS10, PLIN5, GNLY, DNAAF11, WFDC3, REM2, TPK1, ZNF487, CD74, P4HA2, CYP2E1, FAXDC2, GCH1, PHF2, SNRPF, CCP110, SGPP2, NUDT5, ELFN2, FAM168B, HGD, N4BP1, SCARF2, KLF6, PPM1D, CFAP92, STXBP5, CD24, TEPSIN, MKNK1, HIPK3, ARID5A, PACSIN2, SETD5, ZFP36, OXA1L, NKAPL, CAMP, PPP1R3B, RAB36, ERLIN1, CLHC1, PHTF1, RNF24, FHL2, H2BC18, CHURC1, ZNF579, CDCA4, EFCAB12, DGKH, H3C10, ANLN, MLLT1, MFAP3, RTRAF, GLIS2, NPIPA7, NABP1, SPTLC2, TLR10, NUDT4B, H2AC18, FNDC3B, VCF2, UNC119B, PQBP1, IPMK, AMACR, ST13, E2F3, BRD10, IL40, ECI2, MMP25, DNAJC25, KIF27, ANGPTL6, NPIPB3, MAK, CEMIP2, MYEOV, ARPC1B, SLC25A3, JAG1, ERO1A, RESF1, SPAG4, P2RY13, KLF7, COL9A2, UTF1, S100A8, DPCD, APH1B, WDR20, ANKRD28, INHBB, ZNF630, TMEM119, ECHS1, AMFR, PYGL, BTNL8, APOL1, BTF3, MGP, PKNOX1, CHIT1, ANKRD17, HS2ST1, ATP6V1C1, TET2, ADSS1, NECAB2, KHDC4, RDM1, KCNH3, PER1, PWP2, ARG1, TPGS2, ICOSLG, LRWD1, ACOT7, RHCE, DYSF, VSIG4, COL2A1, MEGF6, ZSWIM6, HECW2, FCRL5, SPON1, HHIP, PDK1, VAV3, TRIM9, TYW1B, ZNF292, RTKN, PHF12, ADGRG3, BCL6, RAD51C, CEACAM6, LRRFIP2, TGFBI, CTBS, LYPD2, PPA1, NTRK1, ADAM10, KCNE1, SLC16A6, ZNF107, SYNM, SLC6A19, CD99, PLA2G2C, ABCC5, HIP1, SLC6A4, WWC3, NR1H3, THEM5, JRKL, GABRR2, HDAC7, CBL, BPI, PSMF1, RERE, HSPA2, FGGY, LPCAT3, SORL1, NOTCH2, FGD4, MYO15B, FAM53C, ARHGAP26, CALHM6, TECPR2, TAC3, SCCPDH, BMX, ZNF837, TDRD9, C1RL, SLC6A6, TMEM191B, VPS8, DENND10, EFNA1, CBS, SPINK8, ATP11B, ARID3A, NOD2, MEF2A, PTPN18, RAP2C, SLC8A1, PPP2R3B, NKG7, LIPC, C1orf226, HIC1, LAIR1, NLRP6, DOC2B, ST3GAL3, NDUFA11, TAOK1, NIBAN1, OSGIN1, LOC102724594, CDK6, GADD45B, VNN2, MAP3K2, RUNX2, SLC25A33, VPS9D1, TGFB1I1, ALDOB, MID2, FN3KRP, THBD, KLF14, CPD, DYNLT4, BLOC1S4, F13A1, GGT5, COX5A, CFAP45, PLCD4, EID3, TMEM63B, ALYREF, ALDH1A1, CDKN1C, CAPN3, HIPK1, ST3GAL4, SLC2A3, GJC1, GNG11, PSME1, PECR, OSM, MYO7B, ACSL1, SSH1, RNASE1, CSNK1A1, UBXN2B, GP6, KMT2B, FAM3B, RASIP1, PCMTD1, GNAZ, STAT5B, CD300H, TSPO, DOK3, YBX1, MCM5, DDO, IFRD1, MACIR, SERPINB10, SPN, ATP5F1A, DHX34, ARHGAP24, EIF1AY, PHC2, DAB2, ZNF516, PKP2, ACVR1B, CREB5, CDS1, FZD9, TREM1, MRPS16, JAK3, CEP68, MYBPC3, CFAP100, SP3, ZNF438, CLU, STEAP4, CD1C, RAB40C, LGALS9B, NXT1, LPAR2, SLC71A2, KLRC1, TLDC2, VMO1, TENM1, DEFA1, TNPO1, CHRNB1, KCND1, DDX3Y, IQCN, CPNE3, BTG2, NDRG2, ANXA3, MPO, SULT1B1, SFTPD, TRPV4, GOLGA2, CRMP1, COMMD7, KMT2E, KIR3DL2, PPP1R3D, LRRN1, INTS6, PLIN4, RAC3

Column: Table_1.xlsx-Sheet1-MOG_VS_HC
Caption: The proportion of immune cells in the three groups showed individual differences (**Supplementary Table 1**)  Click here for additional data file
Genes (1444): RBPMS, ALDOB, FOCAD, ARIH1, SMAP2, LSM4, PAFAH1B2, PTX4, TUFT1, ATP5F1A, STAG2, GLRX5, PAK2, B4GALT5, NFYA, GPBAR1, HELB, POLR3D, PDPK1, NAA10, RPP25, PTDSS2, NETO2, UACA, ROCK1, PARP4, ELF1, NECAB3, MAP4K4, MPV17, STXBP3, TP53INP1, SNRNP70, TPRG1L, MAML2, COPS8, SHOC2, ASGR1, IL17RE, KIAA0319, NF1, LILRA4, HMGCL, ST8SIA1, SP3, PAPSS1, MZB1, LPAR6, MACIR, NSMCE2, SNRNP25, CTNNBL1, ARL10, NAGA, EPSTI1, RAB39A, PRKDC, SYNGR3, SLC38A2, NECAB2, VPS13B, AP1S2, DOCK5, KLHL15, TMED6, NUDT1, BRAF, NCOA6, PMVK, PSMC3, EVPL, GALNT14, EIF4EBP1, PFKFB3, SCARB2, FCGR2A, VNN2, TTYH3, BLVRA, SEC13, RTN4R, HBA1, CIITA, NAGK, ARPP21, AQP9, BRD3, SGSM3, MYO1E, SYNPO2, MKLN1, ZNF134, REST, USP9X, PIP4K2C, NELFCD, ATP11B, PRXL2C, ATF5, ATOX1, HLA-DMA, GSTM1, MAPK14, RAD23A, COL5A1, B3GNT2, PLXND1, OMA1, NUP50, TTC14, VDAC1, KAZN, PWP1, CORO1C, SIGLEC1, NAPA, CD4, SRPK2, PARD3B, ABHD17C, CDK5R1, ZNF608, EXOSC6, ERP29, MT2A, CCDC124, SLC33A1, KDM3A, KLF13, UNC119B, FBXO33, PARP10, AXL, MRPS7, KCNA3, NIPBL, SLC25A6, NFAT5, ADI1, GAB2, DDIT4, IRF7, RBM23, KLF4, UBR2, SUMO3, SGO2, PCNX1, CD74, SLC12A6, NANS, UBA7, LYPD2, CLEC4E, PARM1, LOXL3, LIG4, DYNLT4, PIK3CA, XYLT1, MYDGF, STEAP4, CXCL10, ROPN1L, ANKRD28, WDR46, STAT2, TRIB1, NFKBIE, GLT1D1, TAC3, DERL3, GRN, CTSL, LENG1, GCH1, LYSMD4, WDFY3, PLEKHO1, FAR2, HOXA10, SIGLEC12, MAFB, AGFG1, EIF4G2, CLHC1, EMB, EXD3, ATG2B, CTSZ, SLU7, NCBP3, DENND6B, BCL6, IFT56, SNRPA, KLF7, NOP53, KLHDC7B, FHIP2A, PTMA, FRMD8, CXCL1, EDEM1, SAPCD2, GUSB, WNK2, PPP1R3D, TRPM2, UFSP2, ASAH1, PRMT6, PKM, SHANK1, SUPT16H, BMX, RBMS1, CARS2, P4HA2, FBXO30, C2CD3, SLC43A3, CCDC47, AGRN, DOHH, KIF27, MSL1, USP7, TMEM106A, CPSF7, TSC22D3, ZBTB38, DHX34, NLGN3, RHBDD3, PUM2, CYRIA, SERINC3, NDUFV3, KDM2A, FAM20C, SLC25A3, FASTKD5, OXA1L, RAB11FIP1, CHKB, NINL, RAB34, IFNGR1, DIP2C, KDM6B, ATF6, TYMP, SRPRA, CLIP1, CLTC, HRAS, BICD2, TXNIP, UBR5, CETP, ZBTB24, RCC1, NDUFS8, PHPT1, BATF3, MAST3, TPPP3, MAP2K4, SRPK1, NUP93, FOS, PTPRS, IRS2, OLA1, ARID2, FBXL3, CCDC88B, ACCS, HDAC4, RAB4B, GAPDH, GNAI3, TTL, RNF24, KDM5B, HIPK1, KAT6A, IGF2R, NSDHL, HSD17B10, TUBB2B, DOCK8, COMMD9, FAAH, LAIR1, RACK1, PNMA3, TMEM71, NBR1, ERCC1, ADCK5, ALKBH5, PLK3, SLC7A7, ANKMY2, ATRX, RASGEF1A, MSS51, ZNF891, ECI2, PHF20, NDUFS4, ASCC2, KCTD17, C1QTNF12, NDUFB5, CEACAM8, CAP1, FBXW2, TK1, PHETA2, ETS2, KREMEN1, YWHAZ, ZNF91, CASTOR2, ANKRD6, CST3, TLR4, DDX3X, ACAP2, KIDINS220, RAB3D, RNF111, RTN1, PIM3, SLCO4C1, ZNF385A, PFDN6, CLEC10A, KIF7, ZFP36L1, GINS4, NRN1, TOP1MT, COA7, KANTR, BATF2, FAM114A2, JCHAIN, RAB24, HIC1, STIM1, ADAMTS13, MLLT1, INO80E, AHCYL1, HSPA4, ASB13, EIF3G, KPNA1, EVI2B, GALC, ITGA10, RRS1, HSPA2, CDC37, RPGR, ACAD9, PIAS1, FBXO42, ENGASE, DHODH, NFKBIA, KLHL28, C1orf50, ACSL1, ZNF358, TNPO1, CCDC3, PARP12, ANXA5, P3H1, TM2D2, SRC, SAMTOR, PLK4, IDUA, ARHGDIB, ASB16, ADSS1, SMIM24, MAPK1, RLF, GMPPB, HMBOX1, RNH1, NDEL1, TLE1, COMT, ZNF385D, SPTLC2, IGF1R, NUP98, CAST, MAN2C1, STK32C, INTS6, KLHL34, NSRP1, MARF1, SIX5, P2RY13, PLD4, PLD3, ANKRD13A, THG1L, PML, ANO9, NUAK2, SDS, IRF5, EPB41L4A, RPLP2, SLC7A8, SUPT20H, KISS1R, HSPB1, TMEM216, CDO1, IRF9, IFI35, SIRPA, ARFGEF1, NFE2L2, TOMM22, RFT1, PICALM, ID1, GRAMD1B, PRKCZ, NUCB1, LRRC8A, RNF146, MAN2B1, PTPRJ, DTHD1, D2HGDH, POLR2B, HLA-DMB, STAB1, HDDC3, AHCTF1, SETD5, TXNDC15, SLC27A1, RNF44, IRF2BPL, BRWD3, ARID4A, TGOLN2, DHX40, CHST11, GSDMD, TMBIM1, ARL16, NOB1, DNAJB5, IKZF1, KMT2D, NUFIP2, FLT1, BST2, TAB2, HSDL2, SNCA, HLA-DRA, ZNF776, TRIM9, ZFP36L2, FBP1, CALHM2, RABGEF1, CASS4, ERAL1, PABPC3, NUDT5, LSM8, CCT7, KMT2E, ASPSCR1, MFSD12, SDCBP, CALHM6, SFXN4, LONP1, SIN3A, MANSC1, SAMD4B, GNAQ, ZNF706, EXOG, ATP2B4, DPCD, TLDC2, CACHD1, CCT4, ITPRIPL2, GRB10, ULK1, CDH4, SPRYD4, NCOA2, VPS35, CDKN1C, SNRK, RASA4, BPGM, NDRG2, CPQ, NAMPT, SLC25A44, RLIG1, PTPRM, FOXO1, GSK3B, RPS6KA3, ALDH2, CXCR2, TUT7, RBM47, CPEB4, SEC14L1, CASC3, FCN1, ELMO3, TSPAN2, CARD9, PTPA, KRT72, CACNA1E, IRAG1, STXBP5, ACTR2, LONRF1, EIF2B4, CYP20A1, PJA2, FNIP1, HNRNPH2, ZNF511, TRMT1, USP18, LMTK1, ZRANB1, EPHX4, ORC2, ARFIP1, AIFM1, TTLL3, PF4V1, UQCC1, GPR35, NUMB, MBD6, RSPH14, TMEM51, RABEP2, DELE1, SYNJ2BP, PACSIN2, INCA1, RYBP, ZNF589, ATP5F1B, CREB3, RBM38, PAQR7, PRDM4, APC, CPD, SERPINB6, KLHL21, SERPING1, HBP1, NDUFB10, CANT1, FHL2, CCDC125, NRF1, SLC37A2, JMJD1C, CDCA4, LCP1, SAMD4A, NDUFC1, LSM14A, SSH1, DPH1, TANC2, SH3GLB1, HOMER3, ABCB1, NSMF, TIPARP, RAB14, CHD7, RASSF2, RAF1, NIBAN1, STAT3, SCAF11, HRH2, TUT1, IGFBP4, MYO18A, TNFRSF10C, CDC42SE1, TDP2, NDUFAB1, SF3B1, N4BP1, USP34, CTDSP2, CDKN1A, RALGAPB, RCOR1, ARGLU1, WDR97, ATP5ME, CDS2, SHD, ZNF292, DGKD, TNFSF13, ZBTB2, MAP3K5, XPO6, ACP2, CTBS, FNDC3B, NAA35, PCMTD1, C1QA, LIX1L, IL1RAP, CA4, C1QB, ESAM, RTRAF, RGS6, SLC1A5, COPB1, CAPG, LILRB4, MGAM2, RBPJ, UBE2E1, SCIMP, TMPRSS13, FOXN3, SMTNL1, ARHGEF40, PPDPF, UBXN1, ITIH2, AGER, HEBP1, MRPL51, KDM3B, BBX, GMPR, XAF1, ADAM15, GSTO2, WDR47, EEF1AKMT3, MBP, DENND4A, BRD2, MRPL9, PSME2, CRYBA1, NDUFAF8, ZNF692, KLF6, COL3A1, HYCC2, SLC14A1, PROCA1, RPL38, PPIB, LTF, RRN3, RTF1, CLEC4F, SWT1, RASSF4, SEL1L3, SHISA4, RTP4, ZEB1, HNRNPA1, OAS3, DOCK11, MAP3K1, ARFGAP3, BRWD1, EIF4EBP3, SCO2, BAG5, COX5A, RIMBP3, RNF38, MAP3K2, PKNOX1, SAMHD1, VPS37D, KRT1, TMEM86B, UBLCP1, POLR2L, MXD1, ADAM17, OAF, PSMD3, TET2, BAZ2B, GLIS2, MTERF4, LPP, ATP5PF, ATP9B, JAK1, TLR1, IFI44L, RPP40, FRMPD3, TRPV4, NFATC2IP, IL4I1, SLC6A12, QDPR, COQ3, KDM8, CUL4B, AIMP2, SYT17, KBTBD7, FAT1, SDC3, GOLGA2, SIPA1L1, MS4A14, UQCRC1, CHD8, HECW2, RAMACL, CMPK2, SNF8, TAOK1, ARHGAP26, USP31, MTMR4, AGO4, SNRPF, EFR3A, SEMA6A, CSF1R, ATPSCKMT, SSR3, DRG1, PIK3R5, SAXO4, SPATA1, TMEM86A, RESF1, PES1, SVIL, BKGD, FAXDC2, ARID3B, CNDP2, LBR, RAD9B, B3GNT5, B4GALT1, CREBRF, CR1, NDUFV1, MIB1, GSTK1, SULT1B1, MID2, ITGB1BP1, CEP63, SLC15A4, MME, ASPH, DENND1A, ADAM10, CFAP45, FAM110A, TMSB10, CACNA1D, PCK2, ZNF217, SP2, PSMD8, BICRAL, TRIP6, GSS, MINDY2, PEA15, H2AJ, ADAP2, EXOC3L1, LAMC1, EIF2B3, C19orf84, FGD2, PPP1R14B, FN1, KANSL3, YJU2B, BRI3, ERBIN, TBK1, FUT4, HAPLN3, PRKAR1A, CNOT3, LMO2, GSDMB, RAB36, PDIA6, MCTP2, CST7, SYTL3, SPTLC3, MRC2, ERN1, HIPK3, CLTA, SSH2, ATP5MF, SPR, FUCA2, IRAK3, CSNK1D, RIMBP3C, MRPS25, CD160, CELF2, SRSF9, CPAP, PTPN12, PXN, RC3H1, PPFIA4, SIPA1L2, THRAP3, ITCH, KMT5B, PQBP1, TRIP10, ZG16B, SNUPN, AP3B1, PRAM1, SCAF8, ARL2BP, PDZD8, SSTR3, TUBA1A, ETHE1, PXMP4, CASP7, CSNK2A3, UXS1, CEBPZ, SIGLEC16, SNX21, AREL1, ASRGL1, PPP1R3B, RNF175, MIMS2, SPAST, KCNIP2, SERTAD2, FAM153A, CTSH, CCN2, MTCH2, POLR2J3, UBXN11, FKBP2, HCAR2, TESC, SAMSN1, KBTBD2, PIK3R4, QTRT1, ALG13, XTBD1, SLX9, NOXA1, OSBPL8, ISG15, PRKAA1, C15orf40, HMGCR, MMS22L, RAD21, GOLGA8B, SEL1L, SDSL, WWC3, PAFAH1B1, CORO1B, HES4, SRD5A1, DDX41, OLAH, C19orf38, CNNM3, RASAL2, HBG2, ENO1, CAMK1, ZNF281, ZBTB3, LYN, RBFOX2, NIPAL2, TNFRSF25, LY6E, B4GALNT3, RASA2, ZNF718, H2AC18, DAZAP1, PLXNC1, TMEM45B, ALAS2, ARMC12, RERE, NDUFA9, SRSF2, MRPL46, POLD1, GRAMD4, LRRN1, RPL36A, CCS, PSTPIP1, CD300H, TPR, FASTKD4, TNFRSF18, DFFA, TSPAN4, TLR5, SLK, RUNX2, MOV10, TNFRSF8, ITGAE, TAMM41, CECR2, SLC9A3, JADE3, SEC14L3, PMPCA, SUSD6, SEM1, PXT1, REXO4, CRNKL1, PARP8, TENM1, H3C2, HIF1A, DNAJC6, CPT1A, ZNF599, CRTAP, MSR1, RGS12, MIA2, ELAPOR2, LYPD8, GPD1, TLR8, YBX1, FECH, NR3C1, MYL12A, SLC16A6, ASAP1, C1orf35, EDF1, RFX2, HIVEP1, HEPACAM2, NCOA1, KRT73, SLC2A6, SELP, ATXN1, MARCO, SLC25A33, CNTNAP2, KLF3, HBG1, DDRGK1, MIDN, KRT8, IQGAP1, ABHD2, PINLYP, IL15, NEIL1, APOC1, NR4A2, TGFBI, EPC1, SLC25A19, VTN, SLMAP, TECTA, EIF3M, TELO2, IL11RA, SMCO4, H2AC19, MYO1B, ATOH8, PPP3R1, PHF3, PELI1, CENPK, RTN4, CARNS1, TNKS, KIF5C, BRF2, RAB7A, DYRK1A, HES2, RIPOR2, KIF21B, UBN1, CRKL, IFTAP, SORL1, ITGB4, PPP1R12A, YBX3, TTYH1, BRD10, FCGBP, PAN3, ZNF789, BTBD10, TAF10, RB1CC1, AMOTL1, IL4R, F2RL1, OSGEP, HGD, LY86, MKRN2, SLC49A3, CDC123, FGD4, NOTCH2, SPRTN, TECPR2, RAB5B, CYBRD1, CCDC51, NHP2, NEK7, BCLAF1, MAN1A1, SLC22A1, SLC25A28, MYOM2, CUL3, TLR2, JMJD7-PLA2G4B, ACAD10, MRI1, BHLHA15, NBPF26, ENG, NPC2, CYTIP, COQ10B, ZNF107, TBC1D14, PEX26, FAM168B, ARHGAP24, CPNE4, LITAF, GSTP1, TMPRSS9, DNAJA4, SND1, AARSD1, CD33, SAT2, PHF24, TGM2, RNASE6, FOLR2, UBE2H, MARK2, TIMCC, PPA1, UBXN7, MFAP3, CLPB, ETFDH, CDK16, ETV7, PAFAH1B3, ITLN1, CCDC107, ADORA2B, TMEM205, RAPGEF2, SMG7, KRT5, WDR48, IDH2, E2F3, DHRS4L2, BRD8, NFE2L3, ENTR1, CHPT1, TNFSF14, PIK3C2A, MSL2, TXNRD1, SLC12A4, TIFAB, TPM2, VPS8, SPRY3, PREX1, NFIL3, DICER1, NACC2, EXTL3, TGFBR2, USP38, CEP120, C8orf76, TEAD2, PSEN1, GSTM4, IFI44, MEF2A, C3, PTPRK, CTSC, CLN8, KIAA0586, CREB5, GNG10, ZNF322, CZIB, CENPS, SLC25A5, NDUFA11, ZNF487, SIL1, ZNF703, CDC14A, IGSF3, CERT1, PHF2, TAF4, SKIC8, TMEM258, NR1H3, PSMB5, C5AR1, CYP2E1, C4B, SV2A, IRAG2, UBXN2B, GNAS, CBL, SFXN1, S100A10, ACHE, PTPRC, DENND5B, GTF2IRD2B, CD55, L3HYPDH, IQGAP2, ACBD3, HDGF, IPMK, PEG10, HNRNPA1L3, APH1B, PYGL, ZNF486, SLC22A4, NOL4L, GNA13, APMAP, TIE1, MYLIP, CEP350, TXNRD2, CD8B2, CXCR4, BIN1, ASPDH, ZNF638, SLC36A1, DRICH1, PRDM2, BCAM, ECHDC2, GNA15, KANSL1, AIRE, WIPF1, OAS1, LUC7L, THSD7A, MRPL37, MLXIP, FCRL3, GOLGB1, EML6, WDR35, POLR2A, CAB39, ANKRD12, SLC49A4, ST13, CLASP1, CRISP3, PTBP3, TNFSF8, BOD1L1, REV3L, PSAP, TPGS2, ZNG1A, RPP21, TG, MAST4, NECAP2, CCDC149, OXSR1, ACSL4, ZHX2, UBE2L6, HECA, MERTK, HCAR3, LYPD5, HM13, BAZ1A, SPAG9, CYB5A, THBD, SERINC1, FCSK, SCX, NEDD9, IL17RC, UGT2B11, SMG5, ZMYM2, XRCC5, AVPR2, STRN, POLR1F, ADISSP, MTM1, BRPF3, ACADVL, DPYSL2, EGR1, KRAS, GNPDA1, ATL2, ZFP36, CCR8, BHLHE40, SPSB2, NRROS, TCN2, CCDC12, CREM, MRPL4, CDK19, SLC8A1, AP1G1, LCOR, TBL2, NUP153, AIFM3, ZNF274, SLC6A6, NOAZFP, S100A11, LZTFL1, RELN, ALYREF, CFAP92, GOSR1, TPRN, MED13L, PIH1D1, UPK3A, WAC, PRDM1, LGALS3BP, AGAP2, KIF20B, MOSPD2, PHF12, TMEM185A, CD1D, YTHDC1, FCRL5, ABRACL, VAV3, ABCA2, FPR2, STAT5B, DGKH, IFFO1, SPATS2L, CDC42EP3, B3GAT1, NUDT17, MEGF9, CIMAP1B, SHISA7, UPF2, CPNE3, GPR107, RTN3, SOS2, ATP7A, MRPS5, BIRC6, TAGLN, ARHGEF11, QPCTL, MGAM, TP53TG3, CTSB, AP2S1, HAGH, NDUFS6, ZNF746, USP47, ELF2, ZNF148, CXCL9, CDHR5, BOD1, ACO2, SPTSSB, EIF3K, MMP8, CXCR1, SLC2A3, RAB8B, ZC3H12D, CYP2S1, DDX39A, TLR7, PPP1R10, REPS2, PCGF1, SMC4, VAMP8, APOBEC3D, NSUN7, FAM53C, PLVAP, AAMP, MS4A4E, SLC27A3, DUSP1, FOLR3, IQCN, TVP23A, SEMA4D, TSC22D2, IDS, RTCB, KIF2A, NOTCH1, APOL3, PADI6, ANP32B, FBXO38, RNF145, UBB, IBA57, TMT1A, S100A13, DENND3, EP300, EPS15L1, RBM19, PPL, ZNF33A, TIMM29, SLC4A4, TREM1, PRR33, SP1, PXK, TRIM25, DRAP1, HMOX1, ZNF234, HERC3, KLHL12, UBE2G1, RPS28, TMCC3
